Paper: PMC10661379
Source: Rummagene, which extracts columns of genes from supplementary tables. Genes are given as human symbols even where the study used another organism, and not in the table's order.

Column: fcell-11-1271145.nxml--Features
Caption: of the eight significant NRDEGs and the eight indexes in our DN model. In **Table 3**  The correlation between the expression level of the 8 significant NRDEGs and the several indexes related to our DN modelCoeNFKBIAFMR1PTGES3GSDMDMAP3K7CFLARSFTPA1IKBKB
Genes (5): VCAN LUM COL1A2 COL6A3 FBLN5

Column: fcell-11-1271145.nxml--Variable
Genes (8): IKBKB CFLAR PTGES3 NFKBIA FMR1 SFTPA1 GSDMD MAP3K7
